Source: Rummagene, which extracts columns of genes from supplementary tables. Genes are given as human symbols even where the study used another organism, and not in the table's order.

Genes (5): C2, C3, C4A, C5, C6
Column: ao3c01455_si_001.pdf-1-Element
Caption: ao3c01455_si_001.pdf

Paper: PMC10249121
